Paper: PMC12870974
Source: Rummagene, which extracts columns of genes from supplementary tables. Genes are given as human symbols even where the study used another organism, and not in the table's order.

Column: 12864_2025_Article_12505.nxml-Table_3-Gene_symbol
Genes (12): ADCY1 AGT AGTR1 BUB1 CALML4 COL1A1 GAPDH GNRH1 ITGB6 PDE1C PIK3CB PLCB4
